Paper: PMC9990120
Gene lists read by software from the paper's tables and supplementary files (Rummagene). Names were converted to human gene symbols, whatever the organism studied; row order is not kept.

Column: pr2c00825_si_002.xlsx-Sheet1-Unnamed_5
Caption: pr2c00825_si_002.xlsx
Genes (29): AKAP11, APC, ATG2B, BAIAP2L1, CCDC6, CCDC88A, CEP170B, CEP350, CRYBG3, DCP1A, DCP1B, DLG5, ERC1, KANK2, LSG1, LUZP1, MAP7, MAP7D3, MISP, MTCL1, NFKB2, PRUNE1, SIPA1L3, SRP54, TNS3, TXNL1, UBE2O, VPS13D, WWC1

Column: pr2c00825.nxml--gene
Caption: approach and we identified 113. Of these, 36 interactions were seen in both studies (**Table 1**)  High-Confidence Interactors of GSK-3-β Identified by Liu et al.44 and Our StudyKIDINS220LARP1BMACF1KANK2MAP7D3NBR1OFD1PEX5PPP3CAPPP6R1PRUNESEC16ASPAG5STON1TRAK1TRAK2VPS13DWDR62
Genes (18): AKAP11, ALMS1, APC, ATG2B, AXIN1, BAIAP2L1, CCDC138, CCP110, CEP131, CEP152, CEP350, CEP43, CRYBG3, DCP1A, DCP1B, DLG5, EDC3, FAM193B

Column: pr2c00825.nxml--gene_1
Genes (18): KANK2, KIDINS220, LARP1B, MACF1, MAP7D3, NBR1, OFD1, PEX5, PPP3CA, PPP6R1, PRUNE1, SEC16A, SPAG5, STON1, TRAK1, TRAK2, VPS13D, WDR62
